Paper: PMC6792478
Source: Rummagene, which extracts columns of genes from supplementary tables. Genes are given as human symbols even where the study used another organism, and not in the table's order.

Column: fpsyg-10-02218.nxml--Gene
Caption: test. The overview of information on all studied schizophrenia risk variants is provided in **Table 1**  Characteristics of the genotyped schizophrenia risk variants—MPC2C2orf82FOXO3CSMD1NRG1ANK3CNNM2GRIN2AZNF536
Genes (9): ANK3, CNNM2, CSMD1, FOXO3, GRIN2A, MPC2, NRG1, SNORC, ZNF536
